Source: Rummagene, which extracts columns of genes from supplementary tables. Genes are given as human symbols even where the study used another organism, and not in the table's order.

Genes (9): TNFRSF1A, IL36RN, NLRP3, IL1RN, NLRP12, NLRC4, MVK, PSTPIP1, MEFV
Column: fimmu-08-00318.nxml--Mutated_gene
Caption: titers of autoantibodies, as well as in the absence of any detectable infectious agent (**1**)  Autoinflammatory disorders and evidence of epigenetic contribution to pathogenyHereditary monogenic periodic fever syndromesMEFVTNFRSF1AMVKNLRP3NLRC4PSTPIP1NLRP12Antagonist deficienciesIL1RNIL36RNComplex autoinflammatory disorderCRO/chronic recurrent multifocal osteomyelitisCrohn

Paper: PMC5360705
